Paper: PMC7477928
Gene lists read by software from the paper's tables and supplementary files (Rummagene). Names were converted to human gene symbols, whatever the organism studied; row order is not kept.

Column: medscimonit-26-e925735.nxml--Immune_cells
Caption: between LAMC2 expression and most gene markers in HNSC after adjustment by tumor purity (**Table 2**)  Correlation analysis between LAMC2 and gene biomarkers of immune cells in HNSC (TIMER)CorCD8+ T cellCD8BT cell (general)CD3ECD2B cellCD79AMonocyteCD115 (CSF1R)TAMCD68IL10M1 MacrophageIRF5COX2 (PTGS2)NeutrophilsCD11b (ITGAM)CCR7Natural killer cellKIR2DL3KIR2DL4KIR3DL1KIR3DL2KIR3DL3KIR2DS4Dendritic cellHLA-DQB1HLA-DRAHLA-DPA1BDCA-1 (CD1C)BDCA-4 (NRP1)CD11c (ITGAX)Th1STAT4STAT1IFN-g (IFNG)TNF-a (TNF)TregCCR8STAT5BTGFb (TGFB1)T cell exhaustionCTLA4LAG3TIM-3 (HAVCR2)GZMB
Genes (25): CCR7, CCR8, CD2, CD3E, CD68, CD79A, CD8B, CTLA4, GZMB, HLA-DPA1, HLA-DQB1, HLA-DRA, IL10, IRF5, KIR2DL3, KIR2DL4, KIR2DS4, KIR3DL1, KIR3DL2, KIR3DL3, LAG3, STAT1, STAT4, STAT5B, STIM1
